Paper: PMC12170509
Source: Rummagene, which extracts columns of genes from supplementary tables. Genes are given as human symbols even where the study used another organism, and not in the table's order.

Column: DataSheet1.pdf-2-Gene_name
Genes (13): FBXO10, FBXO11, FBXO2, FBXO7, FBXO3, FBXO4, FBXO8, FBXO16, FBXO9, FBXO15, FBXO6, CCNF, FBXO5

Column: DataSheet1.pdf-2-Gene_name_1
Genes (13): FBXO30, FBXO32, FBXO31, FBXO28, FBXO22, FBXO21, LMO7, FBXO33, FBXO24, FBXO17, FBXO27, FBXO25, FBH1

Column: DataSheet1.pdf-2-Gene_name_2
Genes (13): FBXO48, FBXO43, FBXO38, FBXO34, FBXO36, FBXO41, FBXO46, FBXO40, FBXO39, FBXO45, FBXO42, FBXO47, FBXO44
